Paper: PMC7366654
Source: Rummagene, which extracts columns of genes from supplementary tables. Genes are given as human symbols even where the study used another organism, and not in the table's order.

Column: 41419_2020_2752_MOESM2_ESM.docx-1-Gene
Caption: Supplementary information2
Genes (7): AKT1, CDH1, CDH2, EGFR, GAPDH, GSK3B, WFDC2
